Paper: PMC10528956
Source: Rummagene, which extracts columns of genes from supplementary tables. Genes are given as human symbols even where the study used another organism, and not in the table's order.

Column: v319.xml-Table_1-Framingham_Heart_Study
Genes (20): NEDD9, SLC24A3, THBS1, PRSS23, PPP1R15A, SRM, FGF23, IER3, MIDEAS, ALPG, RECQL5, SMIM3, LRP5, ARHGEF3, HS6ST1, F2RL3, GALNT7, AHRR, NOS1AP, RARA

Column: v319.xml-Table_2-Framingham_Heart_Study
Genes (13): F2RL3, SRM, PRSS23, THBS1, LRP5, RECQL5, FGF23, NOS1AP, IER3, PPP1R15A, NEDD9, ALPG, AHRR
